Paper: PMC5391602
Source: Rummagene, which extracts columns of genes from supplementary tables. Genes are given as human symbols even where the study used another organism, and not in the table's order.

Column: 13148_2017_335_MOESM13_ESM.csv--UCSC_REFGENE_NAME
Caption: DMPs (Additional file 11: Table S10, Additional file 12: Table S11 and Additional file **13**)  Top 100 CpGs differentially methylated along with five CpG sites chosen for validation in lung DNA in relation to COPD vs. smokers shown in heatmap (Fig. 3c). (CSV 3 kb)
Genes (42): ALDH1A3, C5orf47, CASD1, CRB2, CSMD1, CXCL8, FAM8A1, FAT3, GABRB1, GPR55, HDAC4, HLA-DRB1, HLA-DRB5, JAK1, KIF26B, KRT9, KRTAP20-2, MSANTD1, MYO1F, NALCN, NEGR1, OR8B4, OR9Q1, PDE3A, PSMD7, RFTN1, ROR1, SH2B2, SKAP2, SLC10A5, SLC11A1, SLC5A12, SLC6A3, STAB1, STARD13, TGIF2LX, TIFAB, TNFAIP2, TSBP1, WNT5A, XKR4, ZNF423

Column: 13148_2017_335_MOESM3_ESM.csv--UCSC_REFGENE_NAME
Caption: methylation level (β values). The central 50 percentile of the β values range from 0.**3**  CpGs differentially methylated in lung DNA in relation to COPD vs. non-smokers (P < 0.001). (CSV 37 kb)
Genes (97): ACSS3, ACTN4, ADARB2, ADCY2, ADGRL2, ALK, ANGPT1, ANO4, ARHGAP44, ASF1A, ATG5, ATP8A2, BBOX1, C5orf47, CACNA2D1, CALCB, CAV1, CDK14, CDKAL1, CNOT1, CPXM2, CRADD, CSMD1, CUX2, DAB1, DERA, DIP2C, EGLN3, FAM177B, FAT3, FBN2, FCRL6, FMNL2, GABRB1, GALNS, GARIN3, HDAC4, HECW1, HTT, IGFBP7, IL12RB2, INPP5A, JARID2, JCAD, KRT38, KRT9, LARP4B, LEKR1, LRRC57, MAP2K4, MECOM, NLN, NOTCH1, OLFM1, OR4C12, P3H4, PAX4, PDE3A, PGBD5, PPM1H, PRKCE, PRPSAP1, RASAL3, RGPD3, RHCG, ROR1, RORA, SEMA6A, SERINC5, SIDT1, SLAMF8, SLC46A2, SLC49A3, SLC51B, SLIT3, SMURF2, SOX5, SPON1, SRM, ST13, ST6GALNAC5, SUFU, SUGCT, SYCE1, SYNPO2, TANC2, TAP1, TENM2, TFAP2A, TMEM100, TNFAIP2, TRERF1, TXLNA, VIPR2, WNT3, ZNF177, ZSCAN23

Column: 13148_2017_335_MOESM2_ESM.csv--UCSC_REFGENE_NAME
Caption: CpG sites that were possibly differentially methylated between smokers vs. non-smokers, a total of **2**  CpGs differentially methylated in lung DNA in relation to smokers vs. non-smokers (P < 0.001). (CSV 1 kb)
Genes (7): ACTN4, ANGPT1, ANKRD9, CNOT1, FAM8A1, HLA-DRB5, TNFAIP2

Column: 13148_2017_335_MOESM6_ESM.csv--UCSC_REFGENE_NAME
Caption: file 4: Table S3. Similarly, DMP analysis revealed 115 CpG sites (smokers vs. non-smokers), 19**6**  CpGs differentially methylated in lung DNA in relation to COPD vs. non-smokers (P < 0.01). (CSV 273 kb)
Genes (593): ACADS, ACSS3, ACTN2, ACTN4, ADAMTS16, ADAMTS17, ADAMTSL1, ADAMTSL3, ADARB2, ADCY2, ADGRF5, ADGRL2, ADGRL3, ADIPOR2, AGBL1, AHCYL1, AIFM2, ALDH1A3, ALDH6A1, ALDH7A1, ALK, ALOX12B, AMBRA1, ANGPT1, ANKRD44, ANKRD9, ANO4, ANO7, AOAH, APC2, APOH, ARAP3, ARHGAP15, ARHGAP44, ARHGEF12, ARHGEF26, ARID5B, ARPC3, ARPP21, ASB18, ASB5, ASF1A, ASPSCR1, ATG5, ATP10A, ATP8A2, B3GAT2, BBOX1, BCAS1, BFSP2, BMP6, BRSK1, BTBD8, BTNL2, C10orf90, C1QL3, C1QTNF4, C1orf141, C1orf21, C3, C5orf47, C6orf89, CABP1, CACNA2D1, CACNG4, CALCB, CAMTA1, CARS2, CATSPERG, CAV1, CAVIN2, CBLN2, CCDC57, CCNI2, CCSER1, CD1B, CD1D, CDC42EP2, CDH13, CDH4, CDK14, CDKAL1, CFAP299, CFAP74, CFAP77, CHCHD6, CHD1L, CHIC1, CHRNA4, CIMIP1, CLEC2L, CLMN, CLPTM1L, CLSTN2, CNGA4, CNGB3, CNOT1, CNTN6, CNTNAP2, CNTNAP5, COL22A1, COL28A1, COL6A6, COLGALT2, COQ4, CPA2, CPED1, CPNE5, CPXM2, CRADD, CRIM1, CRYGB, CRYL1, CSMD1, CST9L, CTNND2, CTTNBP2, CUEDC2, CUX2, CUZD1, CYP27C1, CYP2B6, CYP4X1, CYP8B1, CYRIA, DAB1, DAB2IP, DAW1, DCC, DCUN1D5, DERA, DGKI, DIP2C, DNAAF3, DNAH10, DNAH5, DNAJC12, DOCK3, DOCK4, DRC10, DUOXA1, DZIP1L, EBF3, EEIG1, EFCAB8, EFNA5, EFNB2, EGF, EGLN3, EIF2AK4, ELMO1, ELOVL5, ELP3, ENTREP2, EPDR1, EPHA4, EPHB1, EPHB6, EPS15L1, EPS8, ESRRG, EXOC2, EXOC6B, FAM177B, FAM181A, FAM81B, FAP, FAT3, FAT4, FBN2, FBXL4, FCRL6, FDX2, FEZ1, FGF23, FLOT1, FMN1, FMNL2, FOXL2NB, FOXN3, FOXP1, FRG2B, FRMD1, FRMD4A, FYN, GABRB1, GABRD, GAK, GALNS, GALNT1, GALNT10, GARIN1B, GARIN3, GARIN4, GATB, GIMAP5, GLIS1, GPANK1, GPC6, GPR160, GPR26, GPR39, GRID1, GRIN2D, GRTP1, HDAC4, HDGFL3, HEATR4, HECW1, HECW2, HERC2, HERC3, HEXA, HIVEP1, HLA-DOB, HLA-DPA1, HLA-DRB5, HLCS, HOXC8, HPGDS, HPS6, HRH1, HSD17B12, HSPA12A, HTT, HYAL2, IGFBP7, IGSF21, IL12RB2, IL17B, IL36G, IMMP2L, INPP5A, ITGB3, ITLN1, IVNS1ABP, JAK1, JAKMIP1, JAKMIP2, JARID2, JCAD, KANK4, KCNA10, KCND2, KCNIP4, KCNJ5, KCNK3, KCTD16, KCTD3, KDM4C, KDM4E, KHDRBS1, KIAA0825, KIAA1143, KIF1A, KIF26B, KIFC1, KLF4, KLHL29, KRT12, KRT33A, KRT34, KRT38, KRT9, KRTAP5-9, LAMC1, LAMC3, LARP4B, LCT, LDAH, LECT2, LEKR1, LGR5, LIMD1, LMAN2, LMF1, LMO2, LONRF1, LOXHD1, LRP1B, LRP5, LRRC4C, LRRC57, LRRK1, LRRK2, LRRN4, LSM6, LTBP1, LVRN, MAGI2, MAML1, MAML3, MAN1C1, MAP2K4, MAP3K1, MAPK4, MAS1L, MASP2, MAST3, MECOM, MEGF6, MFSD6, MGMT, MIIP, MIPEP, MLIP, MOGAT3, MPP7, MR1, MRC2, MRS2, MTMR7, MTNR1A, MTUS2, MYADML2, MYBPH, MYH10, MYO10, MYO15B, MYRIP, NALF1, NAV1, NCAPD2, NCOR1, NCR2, NEGR1, NEK1, NFIX, NLGN2, NLN, NMNAT3, NOD2, NOL9, NOM1, NOTCH1, NOTCH4, NPHP3, NPHP4, NPY2R, NR2C2, NTM, NTN1, NTSR2, NUB1, NXN, OBP2A, OCSTAMP, OLFM1, OOSP2, OPRD1, OR11H4, OR1A1, OR1E2, OR2AG1, OR2D2, OR2H1, OR2M3, OR2M5, OR2T11, OR4C12, OR4F6, OR51G1, OR52W1, OR5C1, OR5K2, OR6N1, OR7C2, OR9Q1, ORC5, P3H4, PABPN1L, PALMD, PARP11, PAX4, PCIF1, PCNX2, PDE3A, PDE7B, PDK4, PDZD2, PDZK1, PGBD5, PHACTR1, PHEX, PHOX2A, PIEZO1, PIK3R3, PKD2, PKNOX2, PLCG2, PLXNB2, PNLDC1, PPM1H, PPP2R2C, PRICKLE2, PRKCA, PRKCE, PRKD1, PRKG1, PRPSAP1, PRR16, PRRC2B, PRRX2, PRSS48, PSORS1C1, PTN, PTPRE, PXDC1, PXDNL, PXT1, QTGAL, R3HDM4, RAB11A, RAB40C, RALGPS1, RANGAP1, RAPGEF5, RASA3, RASAL3, RBFOX3, RBM45, RBMS2, RC3H1, RCSD1, RETREG1, RFTN1, RGPD3, RGS17, RGS7BP, RHCG, RIPK4, RNF150, ROBO1, ROR1, RORA, RPS3, RPS6KL1, RSPH3, RSPO3, RTP1, RXFP1, RYR2, RYR3, S100A11, S100Z, SAMD14, SCGB1D4, SCP2D1, SDC2, SEC24D, SEMA3E, SEMA6A, SERINC5, SERPINA4, SHANK1, SHANK2, SHF, SHISA6, SIDT1, SIPA1L1, SIX3, SLAMF8, SLC22A2, SLC2A7, SLC34A2, SLC35F2, SLC3A1, SLC43A2, SLC46A2, SLC49A3, SLC51B, SLC5A12, SLC6A1, SLCO4A1, SLIT2, SLIT3, SMIM21, SMURF2, SMYD1, SND1, SNX29, SOHLH2, SORCS2, SOX4, SOX5, SPATA31H1, SPINT3, SPIRE2, SPMIP4, SPON1, SPX, SRM, SSU72, ST13, ST18, ST6GALNAC5, STK3, STOX2, STXBP6, SUFU, SUGCT, SV2C, SVOP, SYCE1, SYNPO2, TAF7L, TAFA1, TANC2, TAP1, TARM1, TAS2R40, TBC1D19, TBL1XR1, TBX15, TCP10L, TECTA, TENM2, TENM4, TFAP2A, TGIF2LX, THNSL2, THSD7B, TIGD2, TMC1, TMEM100, TMEM132B, TMEM132D, TMEM72, TMTC1, TNFAIP2, TNS3, TNXB, TP73, TPSG1, TREM2, TRERF1, TRIM26, TRIM40, TRIM61, TRIM66, TRIM9, TRIO, TRPM8, TSBP1, TSLIG3C, TSPAN13, TSPAN33, TTC38, TTLL11, TXLNA, TXNRD1, UBD, UBE2E2, UBE2O, UNG, UST, VCX2, VIPR2, VPS53, VSIG10, VSIG8, VSTM1, VWA5B2, VWF, WDR27, WDR37, WDR59, WIPF2, WNT3, WNT5A, WNT7B, WSCD2, WWC2, WWP1, XKR4, XKR5, ZBBX, ZBTB12, ZC3H3, ZDHHC1, ZDHHC2, ZFP2, ZFYVE28, ZNF177, ZNF311, ZNF394, ZNF587, ZNF608, ZNF609, ZNF670, ZNF827, ZP2, ZSCAN23

Column: 13148_2017_335_MOESM7_ESM.csv--UCSC_REFGENE_NAME
Caption: 0.01 (Additional file 5: Table S4, Additional file 6: Table S5 and Additional file **7**)  CpGs differentially methylated in lung DNA in relation to COPD vs. smokers (P < 0.01). (CSV 19 kb)
Genes (52): ALDH1A3, ARID5B, C5orf47, CASD1, CD1B, CRB2, CSMD1, CST7, CXCL8, EYS, FAM8A1, FAT3, GPR26, GPR55, HDAC4, HLA-DRB1, HLA-DRB5, JAK1, KIF26B, KRT9, KRTAP20-2, LIMD1, LMNB2, METTL22, MSANTD1, MYO1F, NALCN, NEGR1, OR5W2, OR8B4, OR9Q1, PDE3A, PRRC2C, PSMD7, RFTN1, ROR1, SH2B2, SKAP2, SLC10A5, SLC11A1, SLC51B, SLC5A12, SLC6A3, STAB1, STARD13, TGIF2LX, TIFAB, TSBP1, WNT5A, XKR4, ZFYVE28, ZNF423

Column: 13148_2017_335_MOESM11_ESM.csv--UCSC_REFGENE_NAME
Caption: 3b, and COPD vs. smokers (Fig. 3c), including the list of DMPs (Additional file **11**)  Top 100 CpGs differentially methylated along with five CpG sites chosen for validation in lung DNA in relation to smokers vs. non-smokers shown in heatmap (Fig. 3a). (CSV 2 kb)
Genes (43): ACTN4, ADARB2, ALOX12B, ANGPT1, ANKRD9, ASF1A, ATP8A2, CD1D, CLYBL, CNOT1, CSPG5, FAM8A1, FANCM, FCRL6, FMN1, GABRB1, GIMAP7, GLB1L2, HECW1, HLA-DRB5, HTT, MAP3K1, MASP2, MCU, MECOM, NKAIN3, OLFM1, OOSP2, PRDM2, PRKCE, RHCG, RXFP1, SLAMF8, SLIT3, SPATA18, ST13, STOX2, TNFAIP2, TXLNA, VARS1, WBP2NL, WNT3, ZNF536

Column: 13148_2017_335_MOESM12_ESM.csv--UCSC_REFGENE_NAME
Caption: (Fig. 3c), including the list of DMPs (Additional file 11: Table S10, Additional file **12**)  Top 100 CpGs differentially methylated along with five CpG sites chosen for validation in lung DNA in relation to COPD vs. non-smokers shown in heatmap (Fig. 3b). (CSV 2 kb)
Genes (40): ACTN4, ADCY2, ALK, ANGPT1, ANO4, ARHGAP44, BBOX1, C5orf47, CACNA2D1, CALCB, CAV1, CNOT1, CPXM2, CSMD1, DERA, FAM177B, FCRL6, GABRB1, IL12RB2, JARID2, KRT38, LEKR1, MECOM, NLN, OLFM1, PDE3A, PGBD5, PRPSAP1, RGPD3, ROR1, SEMA6A, SLAMF8, SLIT3, SPON1, SRM, SUGCT, TAP1, TMEM100, TNFAIP2, WNT3

Column: 13148_2017_335_MOESM5_ESM.csv--UCSC_REFGENE_NAME
Caption: used to describe the distribution of pre-processed DNA methylation level (β values). The central **5**  CpGs differentially methylated in lung DNA in relation to smokers vs. non-smokers (P < 0.01). (CSV 16 kb)
Genes (50): ACTN4, ADARB2, ALOX12B, ANGPT1, ANKRD9, ASB5, ASF1A, ATP8A2, CD1D, CLYBL, CNOT1, CSPG5, DAB1, FAM8A1, FANCM, FCRL6, FMN1, GABRB1, GALNT10, GIMAP7, GLB1L2, HECW1, HLA-DRB5, HTT, LONRF1, MAP3K1, MASP2, MCU, MECOM, MRS2, NKAIN3, OLFM1, OOSP2, PRDM2, PRKCE, RHCG, RXFP1, SLAMF8, SLIT3, SPATA18, ST13, STOX2, TNFAIP2, TXLNA, VARS1, WBP2NL, WNT3, ZBTB39, ZNF536, ZNF718
